Paper: PMC11449088
Gene lists read by software from the paper's tables and supplementary files (Rummagene). Names were converted to human gene symbols, whatever the organism studied; row order is not kept.

Column: oyae129_suppl_supplementary_table_2.xlsx-Supplementary_Table_1-Unnamed_2
Genes (11): ALK BRAF EGFR ERBB2 KRAS MET NTRK1 PDGFRA PIK3CA RET TP53
